Paper: PMC6779060
Source: Rummagene, which extracts columns of genes from supplementary tables. Genes are given as human symbols even where the study used another organism, and not in the table's order.

Column: v1.xml-Table_1-Cytokines_and_receptors
Genes (7): IL13, IL6, IL7, MIF, OSM, TNFRSF10C, TNFRSF18

Column: v1.xml-Table_1-Growth_factors_and_related_proteins
Genes (6): HGF, IGFBP4, IGFBP5, IGFBP6, IGFBP7, PGF

Column: v1.xml-Table_1-Proteases_and_protease_inhibitors
Genes (5): MMP10, MMP12, MMP13, MMP14, MMP3
